Paper: PMC5746140
Gene lists read by software from the paper's tables and supplementary files (Rummagene). Names were converted to human gene symbols, whatever the organism studied; row order is not kept.

Column: oncotarget-08-108249-s002.docx-0-ABCA7
Caption: negative regulation genes, the gene lists were downloaded from AmiGO2 (http://geneontology.org/) and shown in **Supplementary Tables 1**
Genes (79): ABL1, ACKR3, ADAM8, ADAM9, ADCYAP1, ADORA1, ADORA2B, ADRA1A, ADRA1B, ADRA2A, ADRA2B, ADRA2C, ADRB2, ADRB3, AGER, AJUBA, AKAP13, ALK, ALKAL1, ALKAL2, ALOX12B, ALOX15, ANGPT1, ANKRD6, AR, ARAF, ARHGAP8, ARHGEF5, ARL6IP5, ARRB1, ARRB2, ATP6AP1, AVPI1, AXIN1, BANK1, BIRC7, BMP2, BMP4, BMPER, BRAF, C1QTNF1, C1QTNF2, C5, MAP3K10, MAP3K2, MAP3K6, MAP4K2, MAPK14, MAPKAPK5, MST1R, NDRG4, NELFE, NOX1, NRG1, NTRK3, PAK1, PDE8A, PDGFRB, PIK3CG, PKN1, PLCG1, PRKD2, PTEN, RAF1, RB1CC1, RPS3, SEMA4C, SLC30A10, SRC, TAB1, TBX1, TGFB2, TIMP2, TNFRSF19, TRAF4, UBA52, VANGL2, WWC1, ZNF622

Column: oncotarget-08-108249-s002.docx-0-C5AR1
Caption: negative regulation genes, the gene lists were downloaded from AmiGO2 (http://geneontology.org/) and shown in **Supplementary Tables 1**
Genes (78): C5AR2, CARD9, CARTPT, CAV2, CCL1, CCL11, CCL13, CCL14, CCL15, CCL16, CCL17, CCL18, CCL19, CCL2, CCL20, CCL21, CCL22, CCL23, CCL24, CCL25, CCL26, CCL3, CCL3L1, CCL4, CCL4L1, CCL5, CCL7, CCL8, CCR1, CCR7, CD24, CD27, CD36, CD4, CD40, CD40LG, CD44, CD74, CD81, CDC42, CDH2, CDK1, CDK10, MAP3K15, MAP3K5, MAP4K1, MAPK11, MAPKAPK3, MOS, NCF1, NEK10, NODAL, NQO2, NTRK2, P2RY1, PDE6H, PDGFRA, PIK3CB, PIK3R6, PLCE1, PRKCZ, PSEN1, PYCARD, RASSF2, RPS27A, SAA1, SDCBP, SLAMF1, SPRY2, TAOK3, TGFB1, TIAM1, TNFRSF11A, TRAF2, TRPV4, UNC5CL, WNT7B, ZEB2

Column: oncotarget-08-108249-s002.docx-0-CDON
Caption: negative regulation genes, the gene lists were downloaded from AmiGO2 (http://geneontology.org/) and shown in **Supplementary Tables 1**
Genes (79): CCN2, CFLAR, CHI3L1, CHRNA7, CIB1, CRK, CRKL, CSF1R, CSK, CSPG4, CTNNB1, CX3CL1, CXCL17, CXCR4, CYSLTR2, DAB2IP, DAXX, DBNL, DKK1, DNAJC27, DRD2, DRD4, DSTYK, DUSP15, DUSP19, DUSP22, DUSP5, DUSP6, DUSP7, DUSP9, DVL2, DVL3, EDA2R, EDAR, EDN1, EDN3, EFNA1, EGF, EGFR, EIF2AK2, ELANE, EPGN, EPHA4, MAP3K14, MAP3K4, MAP3K9, MAPK10, MAPKAPK2, MINK1, MYDGF, NOD2, NPY5R, NTRK1, P2RX7, PDE6G, PDGFD, PHB2, PIK3R5, PLCB1, PRKCE, PSAP, PTPN22, RASGRP1, ROR2, S1PR2, SCIMP, SHC2, SPAG9, SYK, TAOK2, TGFA, THPO, TIPE3, TLR6, TPD52L1, TRIM5, UBE2V1, WNT7A, ZC3H12A

Column: oncotarget-08-108249-s002.docx-0-EPHA8
Caption: negative regulation genes, the gene lists were downloaded from AmiGO2 (http://geneontology.org/) and shown in **Supplementary Tables 1**
Genes (78): CAVIN3, CCNQ, EPO, ERBB2, ERBB4, ERCC6, ERN1, ERN2, ERP29, EZH2, F2R, F2RL1, FBXW7, FCER1A, FFAR4, FGA, FGB, FGD2, FGF1, FGF10, FGF18, FGF19, FGF2, FGF20, FGF21, FGF23, FGF4, FGF8, FGF9, FGFR1, FGFR2, FGFR3, FGFR4, FGG, FLT1, FLT3, FLT4, FPR1, FRS2, FSHR, FZD10, FZD4, FZD5, FZD7, MAP3K13, MAP3K3, MAP3K8, MAPK1, MAPK8IP3, MIF, MUL1, NOD1, NPTN, NTF3, OSM, PDE5A, PDGFC, PHB1, PLA2G5, PROK2, PTPN11, RAPGEF2, RIT2, S100A7, SASH1, SHC1, SOX2, STK3, TAOK1, TENM1, THBS1, TLR4, TNF, TP73, TREM2, UBE2N, WNT5A, XDH

Column: oncotarget-08-108249-s002.docx-0-FZD8
Caption: negative regulation genes, the gene lists were downloaded from AmiGO2 (http://geneontology.org/) and shown in **Supplementary Tables 1**
Genes (77): GADD45A, GADD45B, GADD45G, GAREM1, GAS6, GCG, GCNT2, GDF6, GH1, GHR, GHRL, GLIPR2, GNAI2, GNG3, GPER1, GPNMB, GPR183, GPR37, GPR37L1, GPR55, GRM1, GRM4, HACD3, HAND2, HAVCR2, HCRTR1, HGF, HIPK2, HMGB1, HMGCR, HRAS, HTR2A, HTR2B, HTR2C, ICAM1, IGF1, IGF1R, IGF2, IGFBP3, IGFBP4, IKBKG, IL11, IL1B, MAP3K12, MAP3K21, MAP3K7CL, MAP4K5, MAPK8IP2, MID1, MUC20, NGF, NPNT, NRP1, OPRM1, PDCD10, PDGFB, PELI2, PLA2G2A, PRKCA, PROK1, PTPN1, RAPGEF1, RIPK2, S100A12, SERPINF2, SORBS3, STK25, TAB3, TEK, TGFBR1, TLR3, TLR9, TNIK, TRAF7, UBC, WNT16, XCL2

Column: oncotarget-08-108249-s002.docx-0-IL26
Caption: negative regulation genes, the gene lists were downloaded from AmiGO2 (http://geneontology.org/) and shown in **Supplementary Tables 1**
Genes (77): CRIPTO, IL6, ILK, INS, INSR, IQGAP1, IQGAP3, IRAK1, IRAK2, ITGA1, ITGAV, JAK2, JUN, KARS1, KDR, KIDINS220, KISS1, KIT, KITLG, KL, KLB, KRAS, KSR1, KSR2, LAMTOR1, LAMTOR2, LAMTOR3, LEP, LGALS9, LIF, LPAR1, LPAR3, LRRK2, LTBR, MADD, MAGED1, MAP2K1, MAP2K2, MAP2K3, MAP2K4, MAP2K5, MAP2K6, MAP2K7, MAP3K1, MAP3K11, MAP3K20, MAP3K7, MAP4K3, MAPK3, MDFIC, MT3, NECAB2, NENF, NOX4, NRK, OPRK1, PAK3, PDGFA, PEA15, PLA2G1B, PRKAA1, PRMT1, PTK2B, RAP1A, RIPK1, RYK, SEMA7A, SOD1, SSTR4, TAB2, TGFB3, TIRAP, TNFSF11, TRAF6, UBB, VEGFA, XCL1

Column: oncotarget-08-108249.nxml--Probe
Caption: To avoid the heterogeneity of tumor sample from patients, here we applied a dataset (GSE54**3**)  MAPK family gene enriched in ERK signaling pathway in epirubicin resistant MDA-MB-231 cellsKEGG_ MAPK signaling pathwayMAPK8IP3MAPK13MAP3K14MAP3K1MAPKAPK3MAPK3MAPK12MAP4K2MAP4K3MAP2K6MAPK11MAP3K8MAP2K3REACTOME_ACTIVATED_TAK1_MEDIATES_P38_MAPK_ACTIVATION
Genes (13): MAP2K3, MAP2K6, MAP3K1, MAP3K14, MAP3K8, MAP4K2, MAP4K3, MAPK11, MAPK12, MAPK13, MAPK3, MAPK8IP3, MAPKAPK3
